Paper: PMC11222378
Gene lists read by software from the paper's tables and supplementary files (Rummagene). Names were converted to human gene symbols, whatever the organism studied; row order is not kept.

Column: 41467_2024_49923_MOESM16_ESM.xlsx-Fig_3b-Unnamed_7
Genes (39): AMPD3 CDKN1C COPG2 DHCR7 DIO3 DIRAS3 DIS3L2 DLK1 DLX5 IGF2 IGF2R INPP5F JPH3 KBTBD6 KCNQ1 MAGEL2 MEST NAP1L5 NDN NNAT NOB1 OSBPL1A PEG10 PEG3 PGM2L1 PHLDA2 PLAGL1 PON2 PPP1R9A PRIM2 RASGRF1 SGCE SGIP1 SLC38A4 SNRPN TACC2 TFPI2 THRB ZNF709
